Paper: PMC12603280
Gene lists read by software from the paper's tables and supplementary files (Rummagene). Names were converted to human gene symbols, whatever the organism studied; row order is not kept.

Column: 41467_2025_65906_MOESM1_ESM.pdf-2-CD11c
Genes (19): CD19 CD38 CD40 CD69 CD80 CD81 CD86 CXCR3 ENTPD1 FCER2 HAVCR1 IL6ST JAML KIT NT5E SDC1 SLAMF1 SLAMF6 TIGIT

Column: 41467_2025_65906_MOESM1_ESM.pdf-5-Target
Genes (8): CD14 CD19 CD27 CD38 CD81 ENTPD1 IL6ST SDC1
